Gene lists read by software from the paper's tables and supplementary files (Rummagene). Names were converted to human gene symbols, whatever the organism studied; row order is not kept.

Genes (986): MAP1B FOXH1 ZIC2 ACACA TSPAN9 ABCA13 STAC2 GABRB1 SORCS3 SCML2 FABP1 HTR3D NUDT17 CDK12 GPATCH8 FCRL3 WSCD2 REV3L CSMD3 TAS2R30 ZNF521 PCDH7 UTP23 FBLN2 POMC ANXA6 RSPH4A CPA3 ETV1 SPSB1 COL24A1 ANO9 LYSMD4 ABCA9 SLC27A2 PPHLN1 HRH4 PTPRA NAA15 ARHGAP30 CLDN5 ZNF525 APOL4 RPL14 GALNT18 CIC UTP6 PCDHAC1 PGAP2 BCL6B CRIM1 RAG1 OR10A6 DCTN4 TEKTL1 OR13D1 ZNF84 NOBOX AMPH PRDM13 ATP2B3 DEAF1 SYNM HBQ1 OXR1 ZDHHC6 SBF1 HS3ST6 ZNF81 EIF2AK3 RNF43 CPXM2 POLR1A MYO1C KDM5D AMOT KCNK9 TAF1C DMRT2 GLI3 LINGO1 CPQ PCLO GPR88 DNAH11 MGAT5 TNFRSF18 SERAC1 MAP3K7 DSC1 RNASEH1 FA2H MUC6 POT1 MMP24 AKNA SNU13 BNC2 HCN2 RC3H2 TRMT2B PCDHGB1 HORMAD1 ADGRV1 TOP1 FHDC1 DDI1 SEMA3D ABCA2 ESR2 LRBA JARID2 MIEF2 SSC5D NLRP3 ACAP2 RAB2B TPP2 TBC1D10B CPLX4 NOC4L GOLGB1 CAMSAP3 SERPINA9 COL4A5 IMMP2L SPATA18 BAHCC1 PCDH15 PPP2R1A PARM1 CREBZF SMARCD3 OR4C16 AXL CWH43 PLA2G4E PLEKHG4B CUL1 CCDC125 KCNJ1 ITGB6 OR13C9 FGD3 RPRM NSUN7 AKAP4 PCDHA10 NTM DKK2 OR6C1 LRRC1 ZNF697 MKI67 CSF2RB GEMIN8 HABP4 GLT6D1 CNTNAP2 CDK9 CNTNAP5 IFITM5 CLNS1A ARHGDIG EPHB1 MADD MYLK3 GRK5 RHOBTB3 ZNF407 IQUB SLC39A4 MAP2K1 TANC2 MUC21 SPTLC3 DGLUCY JMJD1C THSD7B PARP8 ZP1 C9orf57 GSTO2 EMSY TAS2R46 OR4A16 ESYT2 DDX25 REPS1 GMNN ITLN1 NPAP1 GNMT NES FANCB TTN RPA3 PRUNE2 TWIST2 KCNH7 WDR59 CACNB4 STAT3 MMEL1 NCAPG PLXNB3 KLHL30 TTF2 RNF182 CLPS ASXL2 TNXB BRF1 KLHL13 ARID3A CTR9 CTNNB1 SLCO5A1 TMPRSS11D TRPV6 IKZF2 RECQL5 SLC25A15 FBXW9 SMYD1 RBBP8NL ZSCAN29 SLC12A8 BICD2 BPNT2 AWAT2 IL12B SDK2 SYNE1 SLC2A4RG KLHL9 SLC25A24 COL11A2 MYH2 SRRM4 DEFB125 RAB3D PICALM APOL3 TRPM2 SRSF3 SLC25A47 MYH9 C16orf54 CIAO2A AGXT RHBG FAT2 RBM26 HYDIN PAPPA GLT1D1 MLPH DNAH7 GYS1 VGF FUNDC1 APOB SLC30A7 IL40 TBL1XR1 RESP18 ZNF841 LDB2 KCNK15 MUC4 RFPL3 IL6R CLEC12B FRMD4A DPP10 FAM43A RET ASB5 RHOU ZFPM2 PDCL JADE2 KRTAP6-1 PGLYRP3 AGGF1 TRAPPC11 ADAP2 PCDH19 DSCAML1 MDGA2 B3GAT3 ATPAF2 OR56A1 TENM4 RALGPS1 DHH EPB41L4A GAK MAP9 SHROOM4 SMC3 EYA2 PRDM10 RIPPLY2 NTRK3 CDYL GAA FGA APOBEC3H TPX2 WDFY1 COX7A1 ZBTB7A NOL10 LHFPL7 HHATL COL6A1 VCAN SHF CREBBP TSPYL6 NRG1 TMEM72 ATG16L1 MAP1A SLC10A6 TLE4 EEPD1 GABRG2 PCNX2 TTC7A IQCF3 NEBL ATG4B WDR44 ATAD3C DYRK1A CPZ PANK2 ARHGDIB OPTN JMJD8 GOSR1 UTRN TBC1D32 LSAMP FNIP1 TOM1 HARS2 MAGI1 MAMDC4 DDN MESP1 BMPER TRAPPC13 TMEM202 SPECC1 WDR18 CXorf58 ADAMTS20 FNDC1 TIRAP ENTREP1 SOCS3 SESN2 CCSER1 SCARB2 PTPRM HSPH1 KCNQ5 C1R ZNF461 RPTOR GFOD2 PRKAR1B PARD3 SACK1B KCNK13 COL4A4 PPP2R5B CLDN16 SLC7A4 C1QC TXNRD2 CRHR1 SYN3 RELCH PRIMA1 BTNL2 PRAG1 LARGE1 SH2D3A KIF1B DNAJB11 LRRTM4 PYROXD2 PLIN2 PLEKHS1 DNAH12 CDHR4 CERT1 SNX13 CASP2 NMNAT2 XIAP SELP UNC5D SLC9A8 LRRC7 PDE8B TMEM132A TREM1 MAP10 XKR9 DYNC1H1 PEAR1 SLC44A2 SLC24A3 FRMD4B CBFA2T2 PREPL LCE4A DFFA HLA-DMB ABCC11 DHX34 SKOR1 ANKS1B TNIK GRHL1 KCNK12 TNN MIP SLC14A1 NFS1 NACA2 MUC16 LAMA1 TP53 ATP1A3 ASIC4 MUC2 DNASE1L3 FNDC7 STAB2 BAZ2B RAC3 SGCA OLFM2 LCE1B E4F1 ZNF572 KNDC1 TMX3 PIWIL1 MUCL3 ZNF34 CDH11 AKIP1 KIAA1217 LPA HOXD4 DEPTOR PLAUR PRPF18 LOXL1 HAUS5 ZNF185 SLC4A9 GLRA3 SLC32A1 TMEM190 CEP128 MAPK8IP3 TMEM121B HDX EREG DMRTB1 DCST2 DNA2 SLC6A2 DSC3 KDM4B GPN2 KCNE5 NHS PSMB11 PIGT CELSR1 ZNF174 GSTM4 TTC5 TMC5 FAM229B SCAF8 MUC17 SOX6 ABCA6 GNAI3 MITF CD1E RRP12 FLII SCAF4 SIN3B BRCA2 PLEKHG2 GPR158 AKT2 ATP10A KLHDC7B UBXN6 OVCH1 CCT8 GIN1 TDRD5 PLXND1 TSBP1 TP73 TCHH CCIN FOS HLA-DQA2 CCDC175 KIF1A RNF128 KBTBD11 ZSCAN10 IARS2 SYCP2 WSB1 PKD1L1 FLG USP19 SLX4 ATRNL1 ZFC3H1 FEZF2 GFER GRM4 DOP1B TMEM132E GPR107 SOWAHA MAGI2 PCDHGC3 ZBTB3 ABCA10 RFX4 DYNC2H1 ASPNAT FAM149A SLIT2 TMPRSS5 PHF21B ZNF585B PRR14 WDR86 DIXDC1 GRIA4 TEC HSD17B4 VN1R5 EIF3K SPAG17 KRTCAP2 DUSP16 CYP2S1 SP140 SFTPB MGAM PDZRN3 GSDMA GJD4 AMMECR1L TMPRSS7 SPCS2 GCN1 EXT2 BCL11A PTPRN FXR2 PDE4DIP ALPK1 NMT1 MED13L CELF2 SEMA3E VIM COQ4 NCAPD2 TMPRSS4 CA8 COL26A1 ARRDC5 USF2 SNX31 SLC6A18 GPR50 THSD7A GNAL ZFYVE28 ODAD4 SELENOK DOLK NCOA6 SLITRK1 NTRK2 TTBK1 SOFU1 ZNF714 AP2B1 LAMA2 ANKRD26 PIGO OR13A1 MYH7 GAPVD1 MYT1L EPHA6 DNAH8 ZNF501 CCNT2 CCDC154 EIF2AK1 CACNA2D1 CCM2 PLPPR5 DUOX1 TGFBR3 SLC25A38 SAXO5 MYO5A SLC47A1 NPM1 C12orf42 BRD4 PBX3 TAS2R60 LCA5 CUL2 TMEM9B HNRNPF DUSP22 LCAT CHFR GRM1 IMPG1 DENND1A TRPM1 SLC6A6 OTULIN CNGA3 CST3 RNASE11 PABPC3 CDKN2A FTSJ3 PRELP BEND5 PRDM2 CIB2 MAP2 KMT5B TICRR SNX21 TPO PRPF19 ZSCAN18 GPR174 IGF2R ALPK3 SIAH1 ZNF772 SEC23IP FOXS1 UBASH3A TACC2 GPC2 NACAD PPP1R26 ENO2 ZSCAN25 RAB18 ATN1 RTL8A DNAAF3 MYO16 AVPR1B KIF4B ACTR8 PTGDR RANBP3 APTX DNAH17 JAK1 LELP1 MYO18B DGKZ CFB NOL12 AP5B1 PNPLA7 KCNU1 GEM STOML2 EDEM3 CTDSPL2 COL3A1 ANK2 ACIN1 NYAP1 CKB PRMT6 LPCAT1 AFAP1L2 SAT2 FOXJ3 BSN MSR1 MCMDC2 VWA5B2 WARS2 PSMB10 AGR3 RASAL1 LIG1 FKTN OBSCN MEI1 OBSL1 PIEZO1 C3orf70 AP4M1 CIAO3 CPAMD8 TAF1B MR1 DNASE1L1 HIVEP1 CRMP1 IDE BRD2 FAR1 ARHGEF6 COL6A3 PANK4 LRRIQ4 USP29 CCDC90B SPTB GNA11 ZNF415 NRXN1 DEPDC1B PNLIP TET1 GARIN5B GJA8 CMYA5 TMEM128 CUX2 CLCN7 GFRAL SERPINB9 CMPK1 ASB16 SCML4 IL20RA HLA-DQA1 ARHGEF37 CIT GALR1 PGK1 DGKI CAPN6 CLIP2 GRK4 WDR89 CCDC73 MASTL POLR1B SPEM2 BICDL2 EHD3 ZNF710 INTS4 LRP2 MMP16 HOXC10 FAT3 WDR55 CITED2 ZNRF4 ANKRD33 UNC13A STAT5B ZIK1 TOR4A RNF40 PLXNB1 MATN3 OR2S2 OTULINL ZCWPW2 CRK NTNG1 CLVS1 OR6P1 LRP1 PLCH2 NOS1 PKHD1L1 KIF2B LUZP1 COL9A1 TRRAP GFOD1 KCNN1 GIMAP6 IGSF9B HERC6 NOC2L NFIL3 PTPN13 ZNF213 TRPS1 ITGAD SLC12A7 BLTP2 SLF1 NSUN2 PIP4K2B MMD2 KRT38 GRAMD1A THBS2 GRIN2D VWA3A CIMAP1A CHGA FSTL4 DOCK11 RSF1 DAAM2 IL5RA TRIM44 PER1 ZDHHC19 VSTM4 DYRK3 SH3RF2 RTL5 SMOC2 TREH TIMP1 DLEC1 ZC3HAV1 CUL7 SEMA5A COL23A1 TMEM201 DYSF EIF3H CDON SARM1 PPM1E FSTL1 BHLHE40 CRB2 IL1RAP ELOVL2 MICAL2 SP100 TET3 ZNF804A IWS1 HPS5 CSNK1D PCDHB12 KLHL17 OR51V1 SEC24A TYRO3 RBM6 SLC37A4 HCRTR2 PXDN MPO SUSD5 DNAI2 ZNF423 RESF1 ITPR2 RBBP6 ME1 FNBP1 NMT2 SLC15A2 SPEN DOK7 ARG2 ZNF394 AAK1 PSMD1 DCHS1 CRB3 DIDO1 USP46 GOLGA4 ESRRG CBLN2 HIVEP3 PIP5K1B DLX3 SOX8 ATP2C1 MAGEA10 MRPL38 F11R CLTB VWDE BBX FLG2 FYCO1 SPTA1 SETD1B FMO1 CHAT TOGARAM2 FBXL19 CFAP97 ASH2L CNR1 PFKP HRCT1 SPART GATA5 ASCL3 LMBRD1 KAZN ANGPT4 TSLIG3A P2RY13 KIR3DL3 TRPM6 DHCR7 POLRMT PTPRH KIAA1755 CFAP44 INTS6 FGFBP3 CD48 MAB21L4 MAST1 CLINT1 DNM3 PIK3CA ZNF169 MDN1 ADPRHL1 CNTN1 DYNC1LI2 PIWIL4 LAP3 AMFR CEP350 SYNJ2 PCDHB3 MRGPRE CNN2 OLFML2B KLK9 NAE1 RGMA ATP2A3 BCL9 SI LILRA4 S1PR3 POM121L2 CLDN18 SELENBP1 DNAJB6
Column: 12967_2015_743_MOESM1_ESM.xlsx-Table_S4-Unnamed_13

Genes (29): PRSS22 HHATL CLRN3 CASP8AP2 MINDY1 MTF1 PCDHGA8 LSR TMEM234 FMN2 NALF2 CDHR1 NPR2 RHPN1 PREPL RXFP2 POLI RHOU BIRC6 NLGN1 HR GLYR1 KRT84 FBLN2 FBN3 APC ANK2 TEFM ZEB1
Column: 12967_2015_743_MOESM1_ESM.xlsx-Table_S5-Unnamed_10

Genes (15): TBX2 E2F1 TCF4 TP53 NUPR1 CDKN2A PPARGC1A NKX2-3 FOXO1 CTNNB1 STAT5A KDM5B HNF4A MYC HIF1A
Column: 12967_2015_743_MOESM1_ESM.xlsx-Table_S8-Unnamed_2

Genes (166): BCO2 ANKRD29 PIK3CB STOM PIGA GLCE ATP8B1 GAREM1 ADK PHLDA2 TRIM31 LOXL4 G6PC1 PCK1 BLTP3B ABHD2 CAVIN1 CXCL5 FLRT2 VCF2 HS6ST2 RASSF9 COXFA4L3 HSPB8 PDIA6 RAB30 KLB COL11A1 SLC10A4 SNX13 HS2ST1 HAPSTR1 PNMA8A BCHE RIOK3 MRPS27 FILIP1L MEIS2 COL1A1 HKDC1 TNNC1 MAD2L2 ATP9B FGD4 BMAL2 ANXA1 SLC10A7 HAL ARL15 RAPGEF2 GXYLT1 PAPSS2 RGS4 TMEM65 GPX3 AFP RASD1 MYO1B NREP ATP6AP1 ARHGEF12 KLF5 CCNYL1 AK4 OLFML3 SAMD9 LGSN TMA16 FRK MMP19 EHBP1 RP2 ATXN1L CLSPN FAM135A C1orf53 G3BP1 XPNPEP3 PAH IL18 HERC5 NR4A2 UGT2A3 MOXD1 IL1RAP HIPK3 LAMP3 MKNK2 PEG10 TIMP2 TBC1D4 TXNDC5 DSEL PLXNC1 PRTG MSH2 INHBE DNASE1 POF1B SIPA1L2 GPC6 CHST15 LMCD1 ZDHHC2 ROBO2 ERO1B H4C11 ZNF367 MYO5A DCBLD2 MEIOB DCTN6 FGD6 CARNMT1 MED18 SYBU NCEH1 CYP3A5 LCORL RPL22 APOBEC3B REEP5 SCLT1 PCOLCE2 METTL9 NME7 VSIR TPD52 ADRB1 CCDC50 ASPM TTC7B PAWR TMF1 SCML1 LONRF1 BIK CXCL6 IL31RA KRT4 CLDN1 CXCL3 NOCT ANKRD46 ASCL1 HNRNPR ELL2 ATP1B1 ADH1A MBNL2 PDZK1 CCPG1 H2BC5 CALB2 KRT20 SPX DIO2 DESI2 PARD6B TAF11 LEF1 CCL20 H2BC12 SLC1A6 TNFSF10 UGT2B4
Column: 12967_2015_743_MOESM1_ESM.xlsx-Table_S10-Unnamed_2

Paper: PMC4676172
